Paper: PMC7414578
Gene lists read by software from the paper's tables and supplementary files (Rummagene). Names were converted to human gene symbols, whatever the organism studied; row order is not kept.

Column: 13058_2020_1325_MOESM10_ESM.xls-SupplementaryTable1-Unnamed_3
Caption: Additional file 10. The normalized RPPA data generated in this study
Genes (141): ALDH1A1, ALDH2, ALK, ANXA1, AR, ASH2L, ATG12, ATG3, ATG7, ATM, ATR, AXL, BAD, BAK1, BAX, BCL2, BCL2L1, BECN1, BRAF, BRCA1, BRCA2, CASP3, CASP7, CAV1, CCNC, CD24, CDH2, CDKN1A, CDKN1B, CHAF1A, CHEK1, CHEK2, CLDN1, CLDN7, CREBBP, CTBP2, CTNNB1, CYP19A1, DKK1, EGFR, EP300, EPAS1, ERBB2, ERBB3, ESR1, EZH2, FAS, FBXO11, FGFR1, FOS, FOXK2, FOXO1, GATA3, HDAC1, HDAC3, HDAC4, HDAC6, HIF1A, HK2, IDH2, IGF1R, ILK, ITGA4, ITGA5, ITGAV, ITGB1, ITGB3, ITGB4, JAK1, JUN, KDR, KIT, KLF4, LAMC2, LCN1, LRP6, MAP1LC3A, MAP1LC3B, MAP2K1, MAP2K6, MAPK8, MED1, MED12, MED23, MET, MKI67, MMP9, MT-CO2, MTOR, MYC, NCOA1, NCOA2, NCOA3, NFKBIA, NOTCH1, PDGFRA, PDGFRB, PDK1, PGR, PHF8, PIAS1, PIK3CA, PPP1R10, PRKAA1, PRKAB1, PRKDC, PTEN, PTK2, RB1, RET, RPS6KB1, RRM2, S100A4, S100A7, SERPINA1, SHC1, SIN3B, SMAD2, SNAI2, SOCS1, SOCS3, SOX2, SOX9, SRC, SRD5A1, STAT1, STAT2, STAT3, STAT4, STAT5A, STAT6, TJP1, TNFSF11, TP53, TSC2, TWIST1, VIM, WNT5A, YAP1, YWHAZ, ZEB1
